Paper: PMC12023025
Source: Rummagene, which extracts columns of genes from supplementary tables. Genes are given as human symbols even where the study used another organism, and not in the table's order.

Column: ol-29-06-15049.nxml-Table_I-WERs_name
Genes (17): ALKBH5, ELAVL1, FTO, HNRNPC, IGF2BP1, IGF2BP2, IGF2BP3, METTL14, METTL3, METTL5, RBMX, WTAP, YTHDC1, YTHDF1, YTHDF2, YTHDF3, ZCCHC4
